Paper: PMC5833419
Gene lists read by software from the paper's tables and supplementary files (Rummagene). Names were converted to human gene symbols, whatever the organism studied; row order is not kept.

Column: 41389_2017_24_MOESM11_ESM.xlsx-RD-green
Caption: Downregulation of HNRNPH**1**  Dataset 1
Genes (80): ASF1B, AURKB, CCNA1, CCNE2, CDC25C, CDC45, CDCA3, CHAF1A, CLSPN, CMPK2, COL22A1, DHFR, DPYSL5, E2F2, E2F7, EMILIN3, FAM111B, H1-1, H1-3, H1-5, H1-6, H2AC1, H2AC12, H2AC13, H2AC14, H2AC15, H2AC16, H2AC25, H2AC4, H2AC7, H2BC1, H2BC13, H2BC14, H2BC18, H2BC26, H2BC9, H3C10, H3C11, H3C12, H3C13, H3C15, H3C2, H3C4, H3C7, H3C8, H4C13, H4C14, H4C15, H4C4, H4C9, HJURP, HNRNPH1, IQGAP3, KCNS3, KIF15, MKI67, MNS1, MRPL58, MYBL2, OPRD1, PASK, PIF1, PLAAT4, POLD3, PRAC1, PRIM1, RBM3, RFLNA, RRM2, RSAD2, RUFY4, SLC35F1, SLC37A4, SOX2, SPC25, SPIB, SYNE2, TP73, WDR76, YPEL1

Column: 41389_2017_24_MOESM11_ESM.xlsx-RD-red
Caption: Downregulation of HNRNPH**1**  Dataset 1
Genes (54): ASGR1, BHLHE40, CABP1, CDNF, CHGB, CKMT1A, CNKSR1, COL11A2, COL28A1, CTF1, DHH, ENPEP, EXTL1, FAM78A, FBXW12, FGF1, FOXD4, FOXD4L1, GADL1, GALNT15, GDF9, GJC2, GRID2, GSG1, HRC, KCNB1, KCND1, KRTCAP3, LY6G6C, MAPK8IP2, MDGA2, MTMR11, NEFM, OVGP1, PAPPA, PTGS1, PTPN22, QPCT, REEP6, RUNDC3A, SCN3B, SELPLG, SEMA3E, SLC12A5, SLC17A7, SMTNL1, STEAP4, TNFRSF4, TSTD1, UCN2, UNC13A, VSTM2L, ZBTB8B, ZNF474

Column: 41389_2017_24_MOESM11_ESM.xlsx-RH30-Green
Caption: Downregulation of HNRNPH**1**  Dataset 1
Genes (26): ADSS2, ARHGAP8, BMP6, C1RL, C1orf94, E2F5, EEFSEC, EPS8L1, H1-6, HSDL2, IDH2, KLF15, MRPL58, PFKP, PRKACB, PRR22, RBM3, SCARA5, SCUBE3, TAB1, TLE6, TSPAN3, TSPAN8, ZC3H12B, ZC3H6, ZDHHC11

Column: 41389_2017_24_MOESM11_ESM.xlsx-RH30-Red
Caption: Downregulation of HNRNPH**1**  Dataset 1
Genes (54): ABI3BP, ADHFE1, ANGPTL1, ARHGAP15, ARL6IP4, BHLHE40, CD248, CFAP20DC, CFAP45, CIART, COLQ, COPZ2, DHH, DNAH1, DNAH6, ELOVL3, FAXDC2, FILIP1, GJC2, GRIP2, HRC, HSPB3, KCND1, KLHL4, LYG1, MR1, MYH15, MYH3, MYH7B, MYPN, NRIP2, OVGP1, PDE4B, PDE7B, PLCD4, RFPL4A, RGS8, RUNDC3A, SDSL, SHC4, SLC22A1, SLC4A10, SPARCL1, THNSL1, TMEM100, TMEM145, TMIGD2, TMT1B, TRIM9, UBA7, UNC45B, USP44, VASN, XIRP2

Column: 41389_2017_24_MOESM11_ESM.xlsx-RH41-green
Caption: Downregulation of HNRNPH**1**  Dataset 1
Genes (34): ANXA3, CCNA1, CERS1, CHRM4, CLCNKA, COMTD1, DDX60, DUSP2, E2F5, FAM241B, FRG2, FRG2B, GALE, GBP3, H1-6, H3C3, H3C8, HNRNPH1, HSPB7, HTRA1, KLF15, LEPR, MFNG, MRPL58, PFKP, PLA2G5, PRKACB, RBM3, RETREG1, RSAD2, SLC2A13, TEKTIP1, TSPAN8, WWC3

Column: 41389_2017_24_MOESM11_ESM.xlsx-RH41-red
Caption: Downregulation of HNRNPH**1**  Dataset 1
Genes (94): AKR1C1, ALDH2, ALPK2, ANGPTL1, APC2, BDNF, CARMIL3, CAVIN2, CBLN2, CCDC141, CDC42BPG, CES3, CHGB, CHRNA9, CKMT1A, CKMT1B, CNKSR1, COL25A1, COL6A3, COPZ2, CYTIP, DHH, DISP2, EPCAM, FAM78A, FGL2, FILIP1, FSTL5, GALNT15, GLRX, GPRIN3, GREB1, GRID2, HJV, HRC, HSPB3, HUS1B, IGSF22, ITGB6, KCND1, KLHL31, LAD1, LAG3, LAMA4, LMO7, LMOD3, LRMDA, LRRN3, LY6G6C, LYPD6B, MTMR11, MYADML2, MYL1, MYL11, MYPN, NAV3, NCALD, NRXN3, NYAP2, OTOF, OVGP1, PALMD, PAPPA, PAQR7, PDE4B, PGM2L1, PIK3IP1, PLA2R1, PLEKHS1, PPARGC1A, PRR16, PTGS1, PTPN22, RAB17, RUNDC3A, SEMA3A, SEMA3E, SLC16A4, SLC22A1, SLC45A2, SMIM47, SNPH, SRL, STAP2, TAS1R3, TMC6, TMEM100, TMIGD2, TNFRSF4, TRIM9, UBA7, UNC45B, VWA5B1, XIRP1
